Paper: PMC11813786
Gene lists read by software from the paper's tables and supplementary files (Rummagene). Names were converted to human gene symbols, whatever the organism studied; row order is not kept.

Column: DataSheet1.docx-0-Gene
Genes (6): BRAF, TP53, KRAS, APC, MLLT1, RB1
